Paper: PMC10509237
Gene lists read by software from the paper's tables and supplementary files (Rummagene). Names were converted to human gene symbols, whatever the organism studied; row order is not kept.

Column: 41420_2023_1646_MOESM4_ESM.xlsx-Supplementary_Data_4-Supplementary_Data_4_Genes_p_0_05_significantly_differentially_expressed_in_trametinib-treated_UI226_MB_xenografts
Caption: sets following trametinib treatment at both timepoints (Fig. 3C–G, Supplementary Fig. 3A–H, Supplementary Data **1**)  Supplementary Datasets
Genes (82): ABCA4 AGPAT5 ANGPTL2 AQP1 ARMH1 BCLAF1P2 BIRC5 CACNA1A CACNG4 CHRDL1 CHRNA4 CREB5 CTNNBIP1 DGKG DSTYK DUSP1 EMILIN3 FBN3 FCRL2 FLRT1 FOSB FXYD1 GATM GOLGA6A GPD1L H4C15 HES2 IFI30 IL6 ITGA7 KIAA1614 KIF26B KLF4 LCMT1 LDB2 MAGEA1 MCM3AP MECP2 MUC4 NDFIP2 NRK NTRK3 NUF2 PER3 PHF21A PHKA2 PLA2G4A PLAU PMP22 PRKCI PRSS12 RAB6C RADIL RADX RHCG RNF217 RXRG SCAMP1 SCD5 SGCD SHD SLITRK5 SMAD1 SMC4 SNCAIP SPDYE2 SPEGNB STEAP2 SULF2 TAC4 TFRC TGFB3 TMCC1 TMCC2 TMEM132B TMEM135 TMT1B TNR TNS2 YIF1B ZHX3 ZMIZ1

Column: 41420_2023_1646_MOESM4_ESM.xlsx-Supplementary_Data_4-Unnamed_4
Caption: sets following trametinib treatment at both timepoints (Fig. 3C–G, Supplementary Fig. 3A–H, Supplementary Data **1**)  Supplementary Datasets
Genes (83): ABCA4 AGPAT5 ANGPTL2 AQP1 ARMH1 BCLAF1P2 BIRC5 CACNA1A CACNG4 CHRDL1 CHRNA4 CREB5 CTNNBIP1 DGKG DSTYK DUSP1 EMILIN3 FBN3 FCRL2 FLRT1 FOSB FXYD1 GATM GOLGA6A GPD1L H4C15 HES2 IFI30 IL6 ITGA7 KIAA1614 KIF26B KLF4 LCMT1 LDB2 MAGEA1 MCM3AP MECP2 MUC4 NDFIP2 NRK NTRK3 NUF2 PER3 PHF21A PHKA2 PLA2G4A PLAU PMP22 PRKCI PRSS12 RAB6C RADIL RADX RHCG RNF217 RXRG SCAMP1 SCD5 SGCD SHD SLITRK5 SMAD1 SMC4 SNCAIP SPDYE2 SPEGNB STEAP2 SULF2 SYT15B TAC4 TFRC TGFB3 TMCC1 TMCC2 TMEM132B TMEM135 TMT1B TNR TNS2 YIF1B ZHX3 ZMIZ1
